Paper: PMC8799048
Gene lists read by software from the paper's tables and supplementary files (Rummagene). Names were converted to human gene symbols, whatever the organism studied; row order is not kept.

Column: tcr-08-04-1523.nxml--Markers
Caption: the recurrence group (30.4 vs. 14.1 pg/mL, P=0.085) although the P-value was not significant (**Table 4**)  Comparison of serum cytokines in recurrent cases (pg/mL)IFNγIL1βIL2IL4IL5IL6IL10sCD40LTNFα
Genes (11): CD4, CD8A, IL4, CD33, IL2, CD40, IL6, IL5, IL10, CD19, CD40LG

Column: tcr-08-04-1523.nxml--Tumor_free_lymph_node
Caption: the recurrence group (30.4 vs. 14.1 pg/mL, P=0.085) although the P-value was not significant (**Table 4**)  Comparison of serum cytokines in recurrent cases (pg/mL)IFNγIL1βIL2IL4IL5IL6IL10sCD40LTNFα
Genes (6): CD19, CD33, CD4, CD8A, CD40LG, CD40

Column: tcr-08-04-1523.nxml--Cytokines
Caption: the recurrence group (30.4 vs. 14.1 pg/mL, P=0.085) although the P-value was not significant (**Table 4**)  Comparison of serum cytokines in recurrent cases (pg/mL)IFNγIL1βIL2IL4IL5IL6IL10sCD40LTNFα
Genes (6): IL5, IL10, IFNA1, IL4, IL2, IL6
